Paper: PMC7333657
Source: Rummagene, which extracts columns of genes from supplementary tables. Genes are given as human symbols even where the study used another organism, and not in the table's order.

Column: dmd.119.086611.nxml--Isozyme
Caption: foreign and endogenous compounds. Several P450 isozymes have been identified in the human heart (**Table 3**)  Cytochrome P450 (P450) identified in cardiac tissueCYP1A1CYP1A2CYP1B1CYP2C8CYP2C9CYP2D6CYP2J2CYP4A1CYP4F12CYP4B1CYP11B2
Genes (10): CYP2C9, CYP2D6, CYP1A2, CYP4B1, CYP2C8, CYP1B1, CYP4F12, CYP2J2, CYP11B2, CYP1A1
